Paper: PMC3922416
Gene lists read by software from the paper's tables and supplementary files (Rummagene). Names were converted to human gene symbols, whatever the organism studied; row order is not kept.

Column: v1.xml-Table_1-Gene_Symbol
Genes (12): BRD4, BRIX1, C1orf53, CDC25A, FARSB, POGZ, PRMT2, RDH10, SMARCC2, TMA16, TPMT, ZNF326
